Paper: PMC3277634
Source: Rummagene, which extracts columns of genes from supplementary tables. Genes are given as human symbols even where the study used another organism, and not in the table's order.

Column: amiajnl-2011-000657.nxml--Symbol
Caption: The top 20 genes from our gene expression meta-analysis for immunodeficiency are shown in **table 2**  Top differentially expressed genes across immunodeficiencyMS4A1TFRCZFYVE16MAP4K4GAS7GADD45BPECAM1ST8SIA4LGALS3STAT1
Genes (10): FNIP2, KLHL6, KLK2, PDE4DIP, PLPP3, PTGR3, RSAD2, SETDB2, SFI1, SLAMF7

Column: amiajnl-2011-000657.nxml--Symbol_1
Genes (10): GADD45B, GAS7, LGALS3, MAP4K4, MS4A1, PECAM1, ST8SIA4, STAT1, TFRC, ZFYVE16
